Paper: PMC11629812
Source: Rummagene, which extracts columns of genes from supplementary tables. Genes are given as human symbols even where the study used another organism, and not in the table's order.

Column: JCMM-28-e70274-s001.docx-0-Name
Genes (13): HES1 NANOG JAG1 POU5F1 NOS1 KRT19 NOTCH1 AFP KRT18 GAPDH SOX2 ALB NOS3
